Paper: PMC8975268
Source: Rummagene, which extracts columns of genes from supplementary tables. Genes are given as human symbols even where the study used another organism, and not in the table's order.

Column: Table_6.xls-Sheet1-node1
Caption: PPI topology table  Click here for additional data file
Genes (13): GZMB IL36G CD14 GBP1 SERPINB1 HMGB1 P2RX7 IRF1 PRDM1 BIRC3 IFI16 PECAM1 IL1B

Column: Table_6.xls-Sheet1-node2
Caption: PPI topology table  Click here for additional data file
Genes (10): IL1B PRDM1 PANX1 PECAM1 IRF1 CD14 P2RX7 IFI16 TNF IL36G

Column: fimmu-13-850993.nxml--Genes; Table_7.docx-0-Genes_MiRNAs
Caption: hub genes of CSU: IL1B, TNF, IRF1, HMGB1, and P2RX7 ( Figure 4E and **Table 3**)  The top 5 hub genesIL1BTNFIRF1HMGB1P2RX7
Genes (5): IL1B IRF1 P2RX7 TNF HMGB1

Column: Table_1.docx-0-Gene_Symbol
Caption: the cutoff. The 161 pyroptosis-related genes (PRGs) were downloaded from the GeneCards database ( **Supplementary Table S1**)  161 pyroptosis-related genes  Click here for additional data file
Genes (133): GZMA HUWE1 NOS1 PARP1 NR1H2 IL18 TFAM ATF6 MST1 GSDMC NLRP7 BCL2 CASP3 MALT1 CASP1 PYCARD STAT3 IRGM DDX3X TLR2 AIM2 ALK CXCL8 MRE11 ZBP1 LYST IRF2 IL1B CTSG GSDMB HDAC6 FGF21 SERPINB1 TXNIP MKI67 GSDMD APOE MEFV IL13RA2 CASP5 PRDM1 EEF2K PRTN3 IL36B MDM2 NEK7 GBP1 TREM2 ANO6 STK4 GBP5 P2RX7 IL32 LRPPRC CRTAC1 CHI3L1 NOS2 IL1RN AKT1 ANXA2 TNF SESN2 NLRP3 FADD PANX1 SDHB NAIP VIM CD274 BTK GZMB APOL1 IRF3 UBE2D2 POP1 CASP4 NLRC4 GPER1 GJA1 FOXO3 CD14 TP63 CAMP BIRC3 CASP8 BECN1 RIPK3 HMGB1 METTL3 LY96 CAPN1 SIRT1 TET2 BIRC2 ELAVL1 JUN IL36G APIP CASP6 GSTO1 NCR1 CTSV TUBB6 GLMN IL13 CASP9 AGER ACE2 DHX9 IRF1 NLRP13 IFI16 CEBPB TP53 CARD8 GSDME PTEN STING1 CLEC5A BNIP3 PECAM1 NFKB1 BST2 SQSTM1 EGFR NLRP1 PYDC2 PRF1 GSDMA ORMDL3 NFE2L2 NLRP9 CPTP
